Paper: PMC8421382
Source: Rummagene, which extracts columns of genes from supplementary tables. Genes are given as human symbols even where the study used another organism, and not in the table's order.

Column: 41467_2021_25539_MOESM11_ESM.xlsx-TwoCohort_Survival_result-Unnamed_1
Caption: N = 139; all P log-rank < 0.05; Fig. 6c, Supplementary Data 1b and **8**  Supplementary Data 8
Genes (88): ADH7 AGR2 AKR1B10 AKR1C1 AKR1C2 AKR1C3 ALDH1A1 ALDH3A1 ATF3 BIRC5 BTG2 CALD1 CCNB1 CD74 CDC20 CDKN3 CEACAM6 CENPF CENPW CES1 CKS1B COL1A1 CRABP2 CSTA CSTB CXCL17 DCN DUSP1 EGR1 FABP5 FAM3D FN1 FOS FOSB GPX2 GSTA1 GSTM2 GSTM3 HLA-DPA1 HLA-DPB1 HLA-DQA1 HLA-DRA HLA-DRB1 HLA-DRB5 JUN KRT16 KRT17 KRT6A KRT6B KRT6C KRTDAP LGALS7 LGALS7B LY6D MKI67 MUC20 MYL9 MYLK NFKBIA NFKBIZ NR4A1 PGD PLK1 PRSS22 PSCA RHCG S100A10 S100A2 S100A7 S100A8 S100A9 S100P SBSN SERPINB1 SERPINB3 SPARC SPRR1A SPRR1B SPRR2A SPRR2D SPRR2E SPRR3 TAGLN TPM2 TUBA1B UBE2C VIM ZFP36

Column: 41467_2021_25539_MOESM8_ESM.xlsx-Genes-Supplementary_Data_5_Eight_epithelial_expression_program_gene_lists
Caption: epithelial cells within each sample and generated a total of 274 intra-tumor subclusters in **5**  Supplementary Data 5
Genes (30): AGR2 ANXA1 CD74 CEACAM6 CLU COXFA4L3 CXCL17 CXCL2 DEFB1 ELF3 FAM3D HLA-DRA HLA-DRB1 KRT7 LCN2 LGALS3 LTF MMP7 MUC20 PIGR PRSS22 PSCA RARRES1 S100P SAT1 SCGB3A1 SLPI SPRR2A SPRR3 WFDC2

Column: 41467_2021_25539_MOESM8_ESM.xlsx-Genes-Unnamed_1
Caption: epithelial cells within each sample and generated a total of 274 intra-tumor subclusters in **5**  Supplementary Data 5
Genes (28): ATF3 BTG2 CCN1 CLDN4 CXCL14 CXCL8 DUSP1 DUSP2 EGR1 ELF3 ETS2 FOS FOSB HES1 HSPA1A HSPA1B HSPA6 ID1 JUN KLF6 KRT15 MYC NCOA7 NFKBIA NR4A1 TNFAIP3 ZFAND2A ZFP36

Column: 41467_2021_25539_MOESM8_ESM.xlsx-Genes-Unnamed_2
Caption: epithelial cells within each sample and generated a total of 274 intra-tumor subclusters in **5**  Supplementary Data 5
Genes (30): B2M BCAM C1S CD74 COL17A1 CST3 CTSB CXCL10 CXCL14 CXCL2 CXCL3 DST GPNMB HLA-B HLA-DPA1 HLA-DPB1 HLA-DQA1 HLA-DRA HLA-DRB1 HLA-DRB5 IFI6 IGFBP2 IGFBP6 IL32 ISG15 LAMC2 MIA MT2A SAA1 UBD

Column: 41467_2021_25539_MOESM8_ESM.xlsx-Genes-Unnamed_3
Caption: epithelial cells within each sample and generated a total of 274 intra-tumor subclusters in **5**  Supplementary Data 5
Genes (30): ARL6IP1 BIRC5 CCNA2 CCNB1 CCNB2 CDC20 CDCA3 CDK1 CDKN3 CENPF CENPW CKS1B CKS2 H4C3 HMGB2 KPNA2 MAD2L1 MCM7 MKI67 NUSAP1 PCLAF PLK1 PTTG1 RRM2 TK1 TOP2A TPX2 TYMS UBE2C UBE2T

Column: 41467_2021_25539_MOESM8_ESM.xlsx-Genes-Unnamed_4
Caption: epithelial cells within each sample and generated a total of 274 intra-tumor subclusters in **5**  Supplementary Data 5
Genes (30): CRABP2 CSTA CSTB FABP5 GPR15LG KRT14 KRT16 KRT17 KRT6A KRT6B KRT6C KRTDAP LGALS7 LGALS7B LY6D PI3 RHCG S100A10 S100A2 S100A7 S100A8 S100A9 SBSN SERPINB1 SERPINB3 SPRR1A SPRR1B SPRR2A SPRR2D SPRR2E

Column: 41467_2021_25539_MOESM8_ESM.xlsx-Genes-Unnamed_5
Caption: epithelial cells within each sample and generated a total of 274 intra-tumor subclusters in **5**  Supplementary Data 5
Genes (29): ADM BHLHE40 BNIP3 CCL2 CD74 CLDN1 CLU CXCL10 DDIT4 HLA-DRB1 KLF6 KRT14 KRT15 LAMC2 LY6D MAFB NCOA7 NDRG1 NFKBIA NFKBIZ PHLDA1 PLAUR S100A9 SAA1 SERPINE1 SLC2A1 TACSTD2 ZFP36 ZFP36L2

Column: 41467_2021_25539_MOESM8_ESM.xlsx-Genes-Unnamed_6
Caption: epithelial cells within each sample and generated a total of 274 intra-tumor subclusters in **5**  Supplementary Data 5
Genes (30): AMTN BCAM CALD1 CAV1 CCL2 CCN1 COL1A1 COL1A2 COL3A1 CXCL14 DCN EMP3 FLNA FN1 IGFBP7 KRT14 LAMB3 LAMC2 LGALS1 MMP1 MMP10 MT2A MYL9 MYLK SPARC TAGLN TMSB4X TNC TPM2 VIM

Column: 41467_2021_25539_MOESM8_ESM.xlsx-Genes-Unnamed_7
Caption: epithelial cells within each sample and generated a total of 274 intra-tumor subclusters in **5**  Supplementary Data 5
Genes (30): ADH7 ADM AKR1B10 AKR1C1 AKR1C2 AKR1C3 ALDH1A1 ALDH3A1 BNIP3 CD9 CES1 COXFA4L2 CXCL14 DAPL1 DDIT4 DST FTL GPX2 GSTA1 GSTM1 GSTM2 GSTM3 IGFBP2 IGFBP5 KRT13 KRT15 KRT19 KRT5 NTS PGD

Column: 41467_2021_25539_MOESM9_ESM.xlsx-S6a_TCells-Unnamed_1
Caption: killer (NK)/natural killer T (NKT) cells (Fig. 4a; Supplementary Fig. 3a, b; Supplementary Data **6a**)  Supplementary Data 6
Genes (214): ADAM19 ADGRG3 AHNAK ALOX5AP ANXA1 AOAH AQP3 AREG B3GNT7 BATF BHLHE40 BTG2 CAPG CARD16 CCDC50 CCL20 CCL3 CCL4 CCL4L2 CCL5 CCR6 CCR7 CCR8 CD200 CD247 CD40LG CD55 CD6 CD69 CD83 CD8A CD8B CDKN1A CHI3L2 CMC1 CNIH1 CORO1B CRTAM CST7 CTLA4 CTSC CTSH CTSL CTSW CXCL13 CXCR4 CXCR5 CXCR6 DNPH1 DUSP2 EEF1A1 EEF1B2 EEF1G ERN1 FAAH2 FABP5 FCER1G FKBP11 FKBP5 FOS FOSB FOXP3 FTH1 FURIN GADD45B GIMAP7 GK GLRX GNA15 GNG4 GNLY GPR183 GPR65 GSTP1 GZMA GZMB GZMH GZMK GZMM HAVCR2 HLA-DPB1 HLA-DQA1 HLA-DRA HLA-DRB1 HLA-DRB5 HOPX HTATIP2 ICA1 ICOS IFITM3 IFNG IGFBP4 IL1R2 IL2RA IL2RB IL32 IL4I1 IL6ST IL7R ITM2C JAML JUNB KIAA0319L KIR2DL4 KLF2 KLF6 KLRB1 KLRC1 KLRD1 KLRG1 KRT81 KRT86 LAG3 LAIR2 LAT2 LDLRAD4 LGALS3 LITAF LMNA LRRN3 LTB MAF MAGEH1 MATK MGAT4A MT1F MT1X MT2A MYADM NFATC2 NFKBIA NKG7 NMB NR3C1 NR4A1 OSTF1 PABPC1 PARP8 PASK PERP PGM2L1 PIK3R1 PIM1 PIM2 PLEK PLIN2 PLPP1 PPP1CC PTGER4 PTPN13 RBPJ RGCC RGS2 RHOB RNF19A RORA RPL11 RPL13 RPL22 RPL3 RPL32 RPL34 RPL5 RPS12 RPS13 RPS18 RPS3A RPS6 RPS8 S100A10 S100A4 S100A6 S1PR1 SAT1 SELL SESN3 SH2D1A SH2D1B SLC2A3 SMCO4 SNX9 SOD2 SPOCK2 STING1 STMN1 SYNGR2 SYTL2 TBC1D4 TC2N TCF7 TMIGD2 TNFAIP3 TNFRSF18 TNFRSF1B TNFRSF25 TNFRSF4 TNFSF8 TOB1 TOX TOX2 TPT1 TSHZ2 TUBA4A TUBB2A TXK TYROBP VCAM1 VIM WDR74 XCL1 XCL2 ZFP36 ZFP36L2 ZNF683

Column: 41467_2021_25539_MOESM9_ESM.xlsx-S6b_Bcells-Unnamed_1
Caption: killer (NK)/natural killer T (NKT) cells (Fig. 4a; Supplementary Fig. 3a, b; Supplementary Data **6a**)  Supplementary Data 6
Genes (112): ACTB ACTG1 ADGRE5 ANP32B ARPC2 ATP5MG BACH2 BANK1 BCL2A1 BIK BTG1 CCR7 CD22 CD48 CD55 CD69 CD72 CD79B CD82 CD83 CHMP1B CLEC2B CORO1A CRIP1 CXCR4 DEK DNMT1 DUT FAM3C FCER2 FCMR FTH1 GAPDH GMDS GPR183 H2AZ1 H2AZ2 H4C3 HLA-A HLA-DQA1 HLA-DQB1 HLA-DRA HLA-DRB1 HLA-DRB5 HMGA1 HMGB1 HMGB2 HMGN1 HMGN2 ID3 IRAG2 JCHAIN LAPTM5 LCP1 LDLRAD4 LIMD2 LITAF LMNA LPP MARCKSL1 MCM7 MEF2B MKI67 MYADM MYC MYO1E NEIL1 NFKBID NIBAN3 NR4A1 NR4A2 NR4A3 PCLAF PFN1 PRPSAP2 PTTG1 RFTN1 RGS13 RPL11 RPL30 RPL39 RPS12 RPS14 RPS25 RPS27 RPS3 RRM2 RUBCNL S1PR1 SARAF SATB1 SEC14L1 SERF2 SLC25A5 SLC2A3 STMN1 TCL1A TMEM123 TNFRSF13B TOMM7 TUBA1A TUBA1B TUBB TYMS UBE2C UBE2J1 VPS37B WDR74 YBX3 YWHAB ZFP36L2 ZNF331

Column: 41467_2021_25539_MOESM9_ESM.xlsx-S6c_Myeloid-Unnamed_1
Caption: killer (NK)/natural killer T (NKT) cells (Fig. 4a; Supplementary Fig. 3a, b; Supplementary Data **6a**)  Supplementary Data 6
Genes (294): A2M ACP5 ACSL1 ADM ANXA2 ANXA6 APOBEC3A APOC1 APOE AQP9 ATF3 ATP2B1 BACE2 BAG3 BCL2A1 BIRC3 C12orf75 C1QA C1QB C1QC CALHM6 CCL17 CCL18 CCL19 CCL20 CCL22 CCL3 CCL3L3 CCL4 CCL4L2 CCR7 CD14 CD1A CD1C CD1E CD300E CD55 CD68 CD69 CD70 CD74 CDC20 CDC42EP3 CDK1 CENPF CKS1B CLEC10A CLIC3 CLU CNN2 COTL1 COXFA4L3 CPA3 CPVL CRIP1 CSF1 CST3 CST7 CSTA CSTB CTSB CTSC CTSD CTSL CXCL1 CXCL10 CXCL2 CXCL3 CXCL5 CXCL8 CXCL9 CXCR4 DAB2 DAPP1 DEK DNAJA4 DNAJB1 DUSP5 DUT EBI3 EGLN3 EGR1 EHD1 EREG EZR F13A1 FABP5 FBP1 FCER1A FCGR3A FCGRT FCN1 FN1 FOLR2 FOS FSCN1 FTH1 FTL G0S2 GADD45B GALC GATA2 GBP1 GBP5 GEM GPNMB GPR157 GRSF1 GSN GZMB H2AX H2AZ1 H2AZ2 H4C3 HDC HERPUD1 HLA-DPA1 HLA-DPB1 HLA-DQA1 HLA-DQA2 HLA-DQB1 HLA-DQB2 HLA-DRA HLA-DRB1 HLA-DRB5 HMGB1 HMGB2 HMGN2 HPGD HPGDS HSP90AA1 HSPA1A HSPA1B HSPA6 HSPB1 HSPD1 HSPE1 HSPH1 IDH2 IDO1 IER5 IFI27 IFI6 IFIT1 IFIT2 IFIT3 IFITM1 IFITM3 IL10 IL1B IL1RN IL32 IL33R IL3RA IL6 INHBA INSIG1 IRF4 IRF7 ISG15 ITM2B ITM2C JAML JCHAIN JUN KIT KLF2 KLF4 LAMP3 LAT LDLRAD4 LEO1 LGALS2 LGALS3 LGMN LILRA4 LMNA LSP1 LTB LTC4S LY6E MAFB MAOB MARCKSL1 MARCO MGLL MIF MKI67 MMP12 MMP14 MMP19 MMP9 MS4A2 MS4A4A MS4A6A MSR1 MT1F MT1G MT1X MT2A NDRG2 NLRP3 NOPCHAP1 NR1H3 NR3C1 NSMCE1 NUB1 NUCKS1 NUPR1 NUSAP1 P2RY6 PCLAF PHLDA2 PID1 PKIB PLAC8 PLAUR PLD3 PLD4 PLIN2 PLTP PNP POLB PPA1 PPIF PRDM1 PTGDS PTGS1 PTGS2 PTTG1 RAB11FIP1 RAB9A RAC2 RAMP1 RANBP1 RGCC RHOB RNASE1 RRM2 S100A12 S100A8 S100A9 S100B SCT SDS SEC61B SELENOP SERPINB1 SERPINB2 SERPING1 SERPINH1 SINHCAF SLC18A2 SLC25A37 SLC25A5 SLC40A1 SLCO2B1 SNAI1 SOCS1 SOD2 SOX4 SPIB SPP1 STAB1 STAT1 STMN1 SYNGR2 TBC1D4 TCF4 THBS1 TIMP1 TK1 TNF TNFAIP6 TNFSF14 TNIP3 TOP2A TPSAB1 TPSB2 TPSD1 TREM2 TSPAN13 TUBA1A TUBA1B TUBB TXN TYMS UBB UBD UBE2C VAMP5 VCAN VWA5A ZFAND2A

Column: 41467_2021_25539_MOESM9_ESM.xlsx-S6d_Fibroblasts-Unnamed_1
Caption: killer (NK)/natural killer T (NKT) cells (Fig. 4a; Supplementary Fig. 3a, b; Supplementary Data **6a**)  Supplementary Data 6
Genes (233): A2M ABCA8 ABI3BP ACP5 ACTA2 ACTB ACTG2 ACTN1 ADH1B ADIRF ADM AKR1B1 ALDH1A1 ANTXR1 APOD APOE ARHGDIB BST2 C3 C7 CADM3 CAPN6 CCDC80 CCL11 CCL2 CCN5 CD34 CD55 CD74 CD82 CFD CFH CHI3L1 CLDN1 CLEC3B CLU CNN1 CNN2 COL10A1 COL11A1 COL15A1 COL18A1 COL1A1 COL1A2 COL3A1 COL4A1 COL4A2 COL5A1 COL5A2 COL6A3 COL6A5 COL7A1 COX4I2 COXFA4L2 CRIP1 CRIP2 CRYAB CSF3 CSRP1 CSRP2 CST1 CTHRC1 CTSC CTSK CXCL1 CXCL12 CXCL14 CXCL2 CXCL3 CXCL5 CXCL6 CXCL8 DCN DES DPT EFEMP1 EGFL6 EPHA3 EPS8 ESAM F2R FAM162B FBLN1 FBLN2 FBN1 FBXO32 FGL2 FHL2 FN1 FRZB FTH1 GAPDH GBP2 GEM GJA4 GJB2 GK GPC3 GPX3 GREM1 GSN HIGD1B HSD11B1 HSPA1A HSPA1B HSPA6 HSPB1 HSPB6 HSPB7 HSPH1 IER3 IFI27 IFI6 IGF1 IGFBP2 IGFBP3 IGFBP4 IGFBP5 IGFBP6 IGFBP7 IL11 IL24 IL32 ISG15 ITM2B KCNMB1 KLF6 KRT8 LEPR LGALS1 LMOD1 LPP LSAMP MAFB MATN2 MCAM MDK MEST MFAP2 MFAP4 MFAP5 MGP MGST1 MMP1 MMP11 MMP13 MMP2 MMP3 MT-ND3 MT1E MT1M MT1X MT2A MYC MYH11 MYL9 MYLK NOTCH3 NR2F2 OTULINL PAG1 PAPPA PCOLCE2 PDLIM4 PDPN PHLDA1 PI16 PLA2G2A PLAC9 PLAU PLN PLPP1 PMAIP1 POSTN PPP1R14A PRUNE2 PTCH1 PTGDS PTP4A3 RAMP1 RARRES1 RARRES2 RASD1 RBMS3 RGS16 RGS2 RGS5 RSPO3 SACK1D SAT1 SCARA5 SCN7A SDC1 SEMA3C SERPINA3 SERPINE2 SFRP1 SFRP2 SFRP4 SGCA SLC16A3 SLPI SOD3 SPARC SPARCL1 SPON2 SPRY1 SPTBN1 SRPX SSPN SULF1 TAGLN TCF21 TCIM TGFBI TGM2 THBS4 TIMP1 TINAGL1 TMEM176A TMEM176B TNC TNFAIP3 TNFRSF11B TNXB TPM1 TPM2 TSC22D1 UAP1 UBD VCAN WNT5A ZFAND2A

Column: 41467_2021_25539_MOESM9_ESM.xlsx-S6e_Endothelial-Unnamed_1
Caption: killer (NK)/natural killer T (NKT) cells (Fig. 4a; Supplementary Fig. 3a, b; Supplementary Data **6a**)  Supplementary Data 6
Genes (194): ACKR1 ACTB ADAMTS4 ADGRF5 ADIRF ADM5 AKAP12 AKR1C1 ALPL ANGPT2 APCDD1 APLN APLNR ARL15 ARL6IP1 ASS1 BGN BIRC5 BST2 C7 CA2 CALM1 CCL14 CCL2 CCL23 CCN1 CD74 CDC20 CDKN1A CEBPD CENPF CKS1B CLDN5 CLU COL13A1 COL4A1 COL4A2 COL6A2 COTL1 CPE CSF3 CSTB CTHRC1 CTSC CXCL12 CXCL2 CYP1B1 DEPP1 DLL4 DNAJA4 DNAJB1 DUT EDNRB EFEMP1 EFNB2 ESM1 FBLN5 FCN3 FLT1 FN1 FOSB FSCN1 GBP4 GGH GJA4 GJA5 GLUL H2AZ1 H2AZ2 H4C3 HAPLN1 HECW2 HEY1 HLA-DMA HLA-DPA1 HLA-DPB1 HLA-DQA1 HLA-DQB1 HLA-DRA HLA-DRB1 HLA-DRB5 HMGB1 HMGB2 HMGN2 HSP90AA1 HSPA1A HSPG2 HSPH1 ICAM1 IER3 IFI44L IFI6 IFIT1 IFIT3 IGF2 IGFBP3 IGFBP5 IL32 IL33 IL6 INSR ISG15 ITGA1 ITIH5 IVNS1ABP JUND KDR KLF6 LAMA4 LBH LGALS1 LGALS9 LRG1 LTBP4 MAT2A MCAM MKI67 MLEC MMP2 MMRN1 MT1E MT1X MT2A MX1 MYL9 NCOA7 NHERF2 NNMT NPC2 NR2F2 NUCKS1 NUDT4 NUSAP1 PCDH17 PCLAF PFN1 PGF PLAT PLPP1 PLPP3 PLVAP PODXL POSTN PPA1 PRC1 PRCP PTGS2 PTTG1 PXDN RAMP3 RBKS RGCC RGS3 RHOB RNF213 RRM2 S100A4 SAT1 SELE SEMA3G SERPINA3 SERPINB1 SERPINE1 SERPING1 SLCO2A1 SMC4 SOCS3 SOD2 SOX4 SPARC SPRY4 SRGN SRP14 STMN1 SULF1 TAGLN TFPI THBS1 THY1 TIMP3 TK1 TNFRSF4 TOP2A TP53I11 TPX2 TSPAN7 TUBA1B TUBB TYMS UBE2C VCAM1 XAF1 ZFAND2A ZNF385D
